Source: Rummagene, which extracts columns of genes from supplementary tables. Genes are given as human symbols even where the study used another organism, and not in the table's order.

Genes (8): STAT5B STAT1 NRP1 PIAS4 CXCL8 TRAF6 TANK IKBKE
Column: ejhg2010197a.nxml--Gene; ejhg2010197a.nxml--Unnamed_0
Caption: signals of association with SLE also in the US data (P=0.0028 and P=0.0021, respectively) (**Table 2**)  Meta-analysis of association with SLE for the Swedish and US cohortsGeneIKBKETANKSTAT1IL8NRP1TRAF6STAT5BPIAS4

Paper: PMC3060320
